Paper: PMC4609112
Gene lists read by software from the paper's tables and supplementary files (Rummagene). Names were converted to human gene symbols, whatever the organism studied; row order is not kept.

Column: 13148_2015_148_MOESM1_ESM.xlsx-1_Gerneral_Information-Genes
Genes (879): A2M, AASDH, ABCA4, ABCB5, ABCC2, ABCC4, ABHD6, ABI3, ABLIM3, ABTB3, ACACA, ACCS, ACTN1, ADAMTS6, ADAMTSL4, ADARB1, ADARB2, ADCY9, ADHFE1, ADM5, ADO, ADRA2A, AFAP1, AFG3L2, AGO2, AHRR, AK2, AKAP12, AKAP19, AKR1B1, AKR7A2, AKT1, AKT3, ALAS1, ALDH1L1, ALOX12B, ALPP, AMER1, ANKMY1, ANKRD30BL, ANKRD36, ANKRD53, ANKRD55, ANPEP, ANXA4, AP1B1, AP2A2, AP3D1, APBA2, APCDD1L, API5, ARG2, ARGLU1, ARHGAP22, ARHGAP25, ARHGAP27, ARHGAP32, ARHGDIA, ARHGEF10, ARHGEF10L, ARHGEF15, ARHGEF3, ARID5B, ARL13B, ARL6IP1, ARMC5, ARMC7, ARMH4, ARNT2, ARRB1, ASB2, ASB7, ASCC1, ASF1B, ASNS, ATF4, ATM, ATOH1, ATOH8, ATP10A, ATP11A, ATP11B, ATP6V0A2, ATP6V0C, ATP8A2, ATP8B2, ATP9A, AUTS2, AVPR1B, B3GALT2, B3GALT4, B4GALNT1, BAIAP2, BBC3, BCAS3, BCAS4, BCAT1, BCL10, BCL3, BCL6, BEX4, BICRA, BLTP3B, BZW1, C10orf105, C10orf71, C12orf42, C16orf90, C1orf198, C1orf53, C2orf69, C7orf57, CABP7, CACNA1D, CACNA2D3, CALD1, CAMK2A, CAMK2D, CAPN3, CAPN5, CAPN8, CAPZB, CARD11, CARMIL2, CARS2, CATSPER4, CBFA2T3, CBFB, CBY3, CCAR2, CCDC171, CCDC88C, CCL13, CCSER1, CD300C, CD96, CDC42SE1, CDH12, CDHR1, CDKN1A, CEBPE, CELSR2, CENATAC, CEP126, CFAP73, CFAP92, CGAS, CHKA, CISH, CIT, CKS1B, CLCN6, CLDN14, CLDND1, CLIP1, CLK1, CLRN3, CLSTN2, CMKLR2, CNDP1, CNGB1, CNN3, CNOT12, CNTNAP2, COA5, COL23A1, COL9A3, COLEC11, COMMD7, COMT, COQ8B, CPA6, CPAMD8, CPOX, CPT1A, CRABP1, CRTAP, CRTC1, CRTC2, CSF2, CSMD1, CSNK1G3, CSPG4, CSRNP1, CSRP1, CST5, CTBS, CTNND2, CTPS1, CTSC, CUBN, CUTA, CUX1, CWC25, CWF19L2, CXCR5, CXXC5, CYC1, CYRIA, DACT2, DAGLA, DAXX, DBNDD2, DCAF8L2, DCLRE1C, DDIT4, DDX21, DDX31, DEFB125, DEPDC5, DFFA, DGAT1, DHRS3, DIDO1, DIP2C, DIPK1A, DLGAP4, DLL1, DMRTB1, DMTF1, DMTN, DNAJC1, DPM2, DSCAML1, DSTN, DUSP10, DUSP4, DXO, DYNC1H1, DYRK1B, EBF1, ECE1, EDAR, EDC3, EDN2, EEF1B2, EEF1D, EEF2, EEIG1, EFCC1, EGR1, EHMT1, EIF2AK2, EIF4B, EIF4G1, EIPR1, ELL, ELMO1, ENAH, ENPP1, ENSA, EP400, EPB41, EPB41L3, EPB42, EPS15, ESRRG, ETFB, ETS2, ETV6, EVC, F2RL3, FAM135A, FAM222B, FAM32A, FAM50B, FANCI, FASLG, FASTK, FBXL12, FBXL19, FCGR2C, FCMR, FER, FFAR4, FGF23, FGF8, FIGNL2, FKBP5, FLVCR2, FMNL1, FOXN3, FOXP4, FRMD4B, FST, FURIN, FYCO1, GABARAPL1, GAD2, GAK, GAL3ST2, GALNT11, GALNT7, GALNT9, GBP4, GDF11, GEMIN8, GFI1, GFRAL, GLYATL3, GNA12, GNB5, GNG12, GNPTG, GNRH1, GPD2, GPR137C, GPR15, GPR152, GPR45, GPR55, GPR68, GPR78, GPT, GPX1, GRIN2D, GSC2, GSTO2, GSX2, GTF2H1, H1-8, H2AC17, H2BC12, HAGHL, HAP1, HAT1, HAUS8, HDAC1, HDAC4, HERC2, HIC1, HIKESHI, HINFP, HIVEP3, HLA-DMB, HLX, HMGB4, HMGCL, HMGN3, HMHB1, HNRNPA1, HNRNPA2B1, HNRNPF, HNRNPUL1, HOXA7, HRH1, HSPBP1, HSPG2, HTT, HUS1, HUS1B, ICOS, IDO2, IER3, IFI35, IGFBP7, IL17D, IL37, INF2, INHBA, INTS1, INTS11, IQCN, IQSEC1, IRF2BPL, IRGC, IRX4, ITGA2B, ITGA7, ITGAL, ITGB6, ITPK1, ITPRIPL2, JAG2, JAKMIP2, JAKMIP3, JAML, JDP2, JMJD8, JTB, KANK2, KAT2A, KAT6A, KAZALD1, KCNE1, KCNG1, KCNH4, KCNN4, KCNQ1, KCNQ3, KDM2B, KDM3A, KDM4A, KIF22, KIF26A, KIFC3, KLF13, KLF6, KLF7, KLHDC4, KLK9, KMT5A, KRT32, KSR1, LACTB, LAMP3, LDB2, LDLR, LGALS7B, LHFPL7, LIM2, LINGO3, LMF1, LMX1A, LOXL3, LRIG1, LRP1, LRP5, LRRC32, LRRN1, LRRN3, LTBP3, LTBP4, LURAP1, MACROD1, MAD1L1, MAEA, MAG, MAL2, MAML2, MAN2C1, MAPK4, MAPK7, MBP, MCC, MCF2L, MDK, ME3, MEF2C, MFSD12, MGA, MGAT4A, MGRN1, MICALL2, MIDEAS, MKI67, MMP20, MNMIP1, MOB3A, MORN1, MPP4, MRPS24, MS4A15, MSI2, MTFP1, MTHFD2L, MTSS1, MTURN, MTUS2, MUC2, MUC21, MYADM, MYCBP2, MYH10, MYL3, MYO10, MYO18A, MYO1G, NAALAD2, NACA2, NAV2, NAXE, NCAPG, NCAPH, NCF4, NCK1, NCOR2, NDC1, NDRG3, NDUFAF4, NDUFS7, NECTIN2, NEU3, NFATC1, NFE2, NFE2L2, NFE2L3, NFIC, NKIRAS2, NOP58, NOS1AP, NOSTRIN, NOTCH1, NPAS3, NPM1, NR2F6, NRG3, NRROS, NSD2, NTAN1, NTM, NTN3, NTN4, NTPCR, NUDT9, OAS1, OR2B6, OR6B3, OR8B12, OSBPL7, OTOP1, OTOR, P4HTM, PACRG, PADI4, PAFAH1B1, PAICS, PAK2, PAK4, PAM, PAN3, PARD3, PARP3, PBX2, PCDH9, PCNX3, PCTP, PDCD10, PDE6B, PDHX, PDLIM1, PDRG1, PDZD2, PELI2, PER3, PEX10, PFKL, PGBD4, PHF11, PHOSPHO1, PICK1, PIERCE1, PIK3CD, PIK3R5, PIP4K2A, PIP5K1A, PIP5K1C, PIPOX, PITPNM1, PKP4, PLEC, PLEKHA6, PLIN5, PLK1, PMAIP1, PMCH, PMEPA1, PNLIP, PNPLA6, PNPLA7, POFUT1, POFUT4, POLK, POLRMT, POR, PPARGC1B, PPM1L, PPP1R15A, PPP1R18, PPP1R9B, PPP2CA, PPP2R5D, PPP3R1, PRB1, PRDM16, PRELID1, PRKAG1, PRKAR1B, PRKCZ, PRKD2, PRMT1, PRMT8, PROKR1, PRR14, PRR15, PRR29, PRR3, PRRX2, PRSS23, PRXL2B, PSD3, PSMB10, PSMB8, PTCH2, PTCRA, PTGDR, PTGDR2, PTK2, PTPN6, PTPRN2, PURA, PUSL1, PVALB, QTGAL, RAB18, RAB40C, RABIF, RACK1, RAD52, RALA, RALGDS, RAPGEF1, RARA, RARG, RASA3, RASSF5, RBBP4, RBP3, RBPMS, RBPMS2, RCBTB2, RCL1, RCOR1, RECQL5, RFX2, RGPD1, RGS12, RGS14, RHBDF1, RHBDL3, RNASE4, RNASEK, RNF112, RNF115, RNF213, RNF220, RNF44, ROBO2, RPH3A, RPH3AL, RPL14, RPL23A, RPL3, RPL31, RPL32, RPL35, RPS12, RPS15A, RPS18, RPS5, RPS6, RPS6KA1, RPS6KA2, RPTOR, RRS1, RTN2, RTP1, RUBCN, SAFB, SART1, SAYSD1, SCAPER, SDHA, SEC11C, SEL1L3, SEMA3C, SEMA4A, SEMA7A, SENP5, SERINC2, SERINC5, SESN2, SETD1B, SGIP1, SH3BP4, SH3BP5L, SHF, SHROOM3, SIN3B, SIRT7, SKI, SLA2, SLAMF1, SLC12A7, SLC13A2, SLC16A12, SLC20A1, SLC22A15, SLC22A16, SLC24A2, SLC25A11, SLC25A20, SLC25A23, SLC26A11, SLC2A1, SLC33A2, SLC35G6, SLC35H1, SLC37A4, SLC39A14, SLC40A1, SLC43A3, SLC45A4, SLC49A4, SLC50A1, SLC66A3, SLC6A4, SLC7A14, SLCO1A2, SLCO2A1, SLFN11, SMAD6, SMAP2, SMARCA4, SMG6, SMIM3, SMOC2, SNAPC2, SNED1, SNRPB2, SNX29, SORBS1, SORBS2, SP1, SPATA9, SPATS1, SPIRE1, SPIRE2, SPN, SRGAP1, SRRM2, SRSF10, SRSF3, SSBP3, SSR1, STAT3, STAT4, STAU2, STEAP3, STK24, STXBP4, SUCLG2, SUPT3H, SYNGAP1, SYT2, SYTL1, TAF3, TAFA1, TAOK3, TBC1D10B, TBC1D16, TCEA2, TCF15, TCF7L2, TCP11, TCTN1, TECPR2, TFCP2L1, TFDP1, TFDP3, TGFA, TGFBR2, THBS1, THRA, THSD1, TIAM2, TIE1, TIGIT, TIMM10, TIPARP, TLCD1, TM4SF19, TMCC3, TMEM116, TMEM132C, TMEM233, TMEM51, TMEM68, TNF, TNIP2, TNKS2, TNNI1, TNRC18, TNXB, TOMM34, TOR1AIP1, TP53AIP1, TPST1, TRAF7, TRAP1, TRAPPC12, TRERF1, TRHDE, TRIM26, TRIM27, TRIM41, TRIM69, TRIO, TRIP6, TRPM4, TRPV1, TSC2, TSKU, TSLIG3B, TTBK2, TTPAL, TUBB, TUBB2A, TUBB6, TWF2, TXLNB, UBE2C, UBE2H, UBXN7, UNC5C, UNC80, UPF1, UPK3B, UPP1, URB2, USH2A, USP2, USP32, USP53, UTP25, UVRAG, UXS1, VARS1, VCP, VIM, VPS25, VPS26B, VPS52, VPS54, VWA3B, VWA7, VWF, WDR83, WHRN, WWC2, WWTR1, XKR6, XKR9, XRN2, XYLT1, YAP1, YBX1, ZBED2, ZBTB43, ZC3H12A, ZC3H12B, ZC3H12D, ZC3H3, ZER1, ZFP64, ZFPM2, ZFYVE21, ZIC5, ZMIZ1, ZMYND8, ZNF232, ZNF276, ZNF302, ZNF324B, ZNF365, ZNF382, ZNF385D, ZNF410, ZNF429, ZNF445, ZNF526, ZNF559, ZNF605, ZNF668, ZNF74, ZNF8, ZNF827, ZSCAN10, ZSCAN31

Column: 13148_2015_148_MOESM1_ESM.xlsx-2_CpG_sites_reported_2_times-Unnamed_2
Genes (68): AHRR, AKT3, ALPP, ANPEP, ARID5B, ARRB1, ATP9A, AVPR1B, CAPZB, CBFB, CDKN1A, CLDND1, CMKLR2, CNTNAP2, CPAMD8, CPOX, CRTC1, CSRNP1, EDC3, ETS2, ETV6, F2RL3, GALNT7, GFI1, GNA12, GNG12, GPR15, GPX1, HNRNPA1, HOXA7, HTT, HUS1, IER3, ITGAL, ITPK1, KCNQ1, LIM2, LRP5, LRRN3, MIDEAS, MOB3A, MYO1G, NAV2, NCF4, NFE2, NFE2L2, NOS1AP, PDZD2, POLK, PPP1R15A, PRSS23, PTGDR2, PTK2, RARA, SDHA, SEMA7A, SKI, SMIM3, SNED1, STXBP4, TIAM2, TMEM51, TNRC18, VARS1, XYLT1, ZC3H3, ZMIZ1, ZNF385D

Column: 13148_2015_148_MOESM1_ESM.xlsx-2_CpG_sites_reported_2_times-Unnamed_6
Genes (67): AHRR, AKT3, ALPP, ANPEP, ARID5B, ARRB1, ATP9A, AVPR1B, CAPZB, CBFB, CDKN1A, CLDND1, CNTNAP2, CPAMD8, CPOX, CRTC1, CSRNP1, EDC3, ETS2, ETV6, F2RL3, GALNT7, GFI1, GNA12, GNG12, GPR15, GPX1, HNRNPA1, HOXA7, HTT, HUS1, IER3, ITGAL, ITPK1, KCNQ1, LIM2, LRP5, LRRN3, MIDEAS, MOB3A, MYO1G, NAV2, NCF4, NFE2, NFE2L2, NOS1AP, PDZD2, POLK, PPP1R15A, PRSS23, PTGDR2, PTK2, RARA, SDHA, SEMA7A, SKI, SMIM3, SNED1, STXBP4, TIAM2, TMEM51, TNRC18, VARS1, XYLT1, ZC3H3, ZMIZ1, ZNF385D

Column: 13148_2015_148_MOESM1_ESM.xlsx-3_CpG_3_times_Detail-GENE_NAME
Genes (25): AHRR, AKT3, ANPEP, ARRB1, AVPR1B, CNTNAP2, CPOX, F2RL3, GFI1, GNG12, GPR15, HTT, ITPK1, LRP5, MIDEAS, MYO1G, NFE2L2, NOS1AP, PRSS23, PTK2, RARA, SDHA, SEMA7A, SMIM3, TMEM51

Column: 13148_2015_148_MOESM1_ESM.xlsx-4_CpGs_in_blood_no_duplicates-UCSC_REFGENE_NAME
Genes (503): A2M, AASDH, ABCA4, ABCB5, ABCC2, ABLIM3, ADAMTS6, ADARB2, ADCY9, ADHFE1, ADRA2A, AFG3L2, AHRR, AKAP12, AKR1B1, ALDH1L1, ALOX12B, ALPP, AMER1, ANKRD36, ANKRD55, ANPEP, ANXA4, AP2A2, APCDD1L, ARG2, ARGLU1, ARHGAP22, ARHGAP32, ARHGDIA, ARHGEF10, ARHGEF15, ARID5B, ARL6IP1, ARMC7, ARMH4, ARNT2, ASB2, ASCC1, ASF1B, ATOH1, ATOH8, ATP10A, ATP11B, ATP6V0A2, ATP9A, AVPR1B, B3GALT4, B4GALNT1, BCAT1, BCL10, BCL3, BICRA, BZW1, C16orf90, C1orf53, C2orf69, C7orf57, CABP7, CACNA2D3, CAPN5, CAPN8, CAPZB, CARD11, CARMIL2, CARS2, CATSPER4, CBFA2T3, CBY3, CCDC171, CCDC88C, CCL13, CCSER1, CD300C, CDH12, CDHR1, CEBPE, CELSR2, CENATAC, CFAP73, CFAP92, CGAS, CIT, CLDN14, CLRN3, CLSTN2, CNGB1, CNN3, CNOT12, CNTNAP2, COL23A1, COL9A3, CPAMD8, CPOX, CRABP1, CRTAP, CRTC2, CSF2, CSMD1, CSPG4, CSRNP1, CST5, CTBS, CTNND2, CTPS1, CUBN, CWC25, CWF19L2, CXCR5, CXXC5, CYC1, CYRIA, DACT2, DAGLA, DCAF8L2, DDIT4, DDX21, DEFB125, DHRS3, DIP2C, DIPK1A, DLL1, DMRTB1, DNAJC1, DPM2, DSCAML1, DYNC1H1, EBF1, EDAR, EDN2, EEF2, EEIG1, EFCC1, EGR1, EIF4B, EIPR1, ELL, ELMO1, ENPP1, EP400, EPB41L3, EPS15, ESRRG, ETS2, ETV6, EVC, F2RL3, FAM32A, FAM50B, FASLG, FBXL12, FBXL19, FCGR2C, FER, FFAR4, FLVCR2, FMNL1, FOXN3, FRMD4B, FURIN, FYCO1, GABARAPL1, GAL3ST2, GALNT11, GALNT7, GALNT9, GBP4, GDF11, GFRAL, GLYATL3, GNA12, GNG12, GNPTG, GPR15, GPR152, GPR45, GPR55, GPR68, GPR78, GPT, GRIN2D, GSC2, GSX2, H1-8, HDAC1, HDAC4, HERC2, HLA-DMB, HLX, HMHB1, HNRNPUL1, HOXA7, HRH1, HSPG2, HTT, HUS1, IDO2, IFI35, IGFBP7, IL17D, INTS1, IQSEC1, IRGC, IRX4, ITGA2B, ITGB6, JAKMIP2, JAKMIP3, JAML, JMJD8, JTB, KANK2, KAZALD1, KCNG1, KCNH4, KCNN4, KDM4A, KIF22, KIF26A, KLF13, KLF7, KLHDC4, KLK9, KMT5A, KRT32, KSR1, LAMP3, LDLR, LGALS7B, LHFPL7, LINGO3, LMF1, LOXL3, LRIG1, LRP1, LRP5, LRRN1, MACROD1, MAL2, MAN2C1, MAPK4, MCC, MGAT4A, MICALL2, MIDEAS, MMP20, MOB3A, MORN1, MPP4, MRPS24, MTHFD2L, MTSS1, MTURN, MUC2, MYADM, MYCBP2, MYH10, MYL3, MYO10, MYO1G, NAALAD2, NACA2, NAXE, NCAPH, NCK1, NDUFAF4, NDUFS7, NFE2, NFE2L3, NFIC, NOP58, NOSTRIN, NOTCH1, NR2F6, NRROS, NSD2, NTAN1, NTM, NTN3, NTN4, NTPCR, OR2B6, OR6B3, OR8B12, OSBPL7, OTOP1, OTOR, PADI4, PAFAH1B1, PAK2, PARD3, PBX2, PCNX3, PDLIM1, PDRG1, PDZD2, PER3, PGBD4, PIK3CD, PIP4K2A, PIP5K1C, PIPOX, PLEKHA6, PLIN5, PLK1, PMAIP1, PMCH, POFUT4, POLK, POLRMT, POR, PPARGC1B, PPM1L, PPP1R15A, PPP1R9B, PPP2CA, PPP3R1, PRKCZ, PRMT8, PROKR1, PRR14, PRR15, PRR29, PRRX2, PRSS23, PSD3, PSMB10, PTCRA, PTGDR, PTGDR2, PURA, PUSL1, PVALB, QTGAL, RAB18, RAB40C, RABIF, RACK1, RAD52, RALA, RALGDS, RAPGEF1, RARA, RASA3, RBP3, RBPMS2, RCBTB2, RCL1, RCOR1, RGS14, RHBDF1, RHBDL3, RNF112, RNF115, RNF213, RNF220, RNF44, RPH3AL, RPL35, RPS18, RPS5, RPS6, RPS6KA1, RTP1, RUBCN, SAFB, SART1, SAYSD1, SDHA, SEC11C, SEL1L3, SEMA3C, SEMA4A, SERINC2, SERINC5, SESN2, SH3BP4, SH3BP5L, SHROOM3, SIN3B, SIRT7, SKI, SLC12A7, SLC16A12, SLC20A1, SLC22A15, SLC22A16, SLC24A2, SLC25A20, SLC25A23, SLC2A1, SLC33A2, SLC45A4, SLC66A3, SLC6A4, SLC7A14, SLCO2A1, SMAP2, SMIM3, SNED1, SNX29, SPATA9, SPATS1, SPIRE2, SRGAP1, SRRM2, SRSF3, STAT4, STXBP4, SUCLG2, SYNGAP1, SYTL1, TAF3, TAFA1, TAOK3, TBC1D10B, TBC1D16, TCEA2, TCF15, TECPR2, TFCP2L1, TFDP3, THBS1, TIAM2, TIE1, TIGIT, TIMM10, TM4SF19, TMCC3, TMEM132C, TMEM233, TNF, TNKS2, TNNI1, TNRC18, TNXB, TOMM34, TOR1AIP1, TP53AIP1, TPST1, TRAF7, TRAP1, TRAPPC12, TRERF1, TRHDE, TRIM26, TRIM27, TRIO, TRIP6, TRPM4, TSKU, TTBK2, TUBB, TUBB2A, TUBB6, TWF2, TXLNB, UBXN7, UNC5C, UPF1, USH2A, USP2, USP32, USP53, UTP25, UVRAG, UXS1, VARS1, VCP, VIM, VPS25, VPS52, VWA3B, VWA7, VWF, WWC2, XKR6, XKR9, XYLT1, YBX1, ZC3H12A, ZC3H12B, ZC3H12D, ZC3H3, ZER1, ZFP64, ZFPM2, ZFYVE21, ZIC5, ZMIZ1, ZNF232, ZNF324B, ZNF382, ZNF385D, ZNF410, ZNF429, ZNF445, ZNF526, ZNF559, ZNF668, ZNF8, ZNF827, ZSCAN10

Column: 13148_2015_148_MOESM1_ESM.xlsx-4_CpGs_in_blood_no_duplicates-GENE_NAME
Genes (879): A2M, AASDH, ABCA4, ABCB5, ABCC2, ABCC4, ABHD6, ABI3, ABLIM3, ABTB3, ACACA, ACCS, ACTN1, ADAMTS6, ADAMTSL4, ADARB1, ADARB2, ADCY9, ADHFE1, ADM5, ADO, ADRA2A, AFAP1, AFG3L2, AGO2, AHRR, AK2, AKAP12, AKAP19, AKR1B1, AKR7A2, AKT1, AKT3, ALAS1, ALDH1L1, ALOX12B, ALPP, AMER1, ANKMY1, ANKRD30BL, ANKRD36, ANKRD53, ANKRD55, ANPEP, ANXA4, AP1B1, AP2A2, AP3D1, APBA2, APCDD1L, API5, ARG2, ARGLU1, ARHGAP22, ARHGAP25, ARHGAP27, ARHGAP32, ARHGDIA, ARHGEF10, ARHGEF10L, ARHGEF15, ARHGEF3, ARID5B, ARL13B, ARL6IP1, ARMC5, ARMC7, ARMH4, ARNT2, ARRB1, ASB2, ASB7, ASCC1, ASF1B, ASNS, ATF4, ATM, ATOH1, ATOH8, ATP10A, ATP11A, ATP11B, ATP6V0A2, ATP6V0C, ATP8A2, ATP8B2, ATP9A, AUTS2, AVPR1B, B3GALT2, B3GALT4, B4GALNT1, BAIAP2, BBC3, BCAS3, BCAS4, BCAT1, BCL10, BCL3, BCL6, BEX4, BICRA, BLTP3B, BZW1, C10orf105, C10orf71, C12orf42, C16orf90, C1orf198, C1orf53, C2orf69, C7orf57, CABP7, CACNA1D, CACNA2D3, CALD1, CAMK2A, CAMK2D, CAPN3, CAPN5, CAPN8, CAPZB, CARD11, CARMIL2, CARS2, CATSPER4, CBFA2T3, CBFB, CBY3, CCAR2, CCDC171, CCDC88C, CCL13, CCSER1, CD300C, CD96, CDC42SE1, CDH12, CDHR1, CDKN1A, CEBPE, CELSR2, CENATAC, CEP126, CFAP73, CFAP92, CGAS, CHKA, CISH, CIT, CKS1B, CLCN6, CLDN14, CLDND1, CLIP1, CLK1, CLRN3, CLSTN2, CNDP1, CNGB1, CNN3, CNOT12, CNTNAP2, COA5, COL23A1, COL9A3, COLEC11, COMMD7, COMT, COQ8B, CPA6, CPAMD8, CPOX, CPT1A, CRABP1, CRTAP, CRTC1, CRTC2, CSF2, CSMD1, CSNK1G3, CSPG4, CSRNP1, CSRP1, CST5, CTBS, CTNND2, CTPS1, CTSC, CUBN, CUTA, CUX1, CWC25, CWF19L2, CXCR5, CXXC5, CYC1, CYRIA, DACT2, DAGLA, DAXX, DBNDD2, DCAF8L2, DCLRE1C, DDIT4, DDX21, DDX31, DEFB125, DEPDC5, DFFA, DGAT1, DHRS3, DIDO1, DIP2C, DIPK1A, DLGAP4, DLL1, DMRTB1, DMTF1, DMTN, DNAJC1, DPM2, DSCAML1, DSTN, DUSP10, DUSP4, DXO, DYNC1H1, DYRK1B, EBF1, ECE1, EDAR, EDC3, EDN2, EEF1B2, EEF1D, EEF2, EEIG1, EFCC1, EGR1, EHMT1, EIF2AK2, EIF4B, EIF4G1, EIPR1, ELL, ELMO1, ENAH, ENPP1, ENSA, EP400, EPB41, EPB41L3, EPB42, EPS15, ESRRG, ETFB, ETS2, ETV6, EVC, F2RL3, FAM135A, FAM222B, FAM32A, FAM50B, FANCI, FASLG, FASTK, FBXL12, FBXL19, FCGR2C, FCMR, FER, FFAR4, FGF23, FGF8, FIGNL2, FKBP5, FLVCR2, FMNL1, FOXN3, FOXP4, FRMD4B, FST, FURIN, FYCO1, GABARAPL1, GAD2, GAK, GAL3ST2, GALNT11, GALNT7, GALNT9, GBP4, GDF11, GEMIN8, GFI1, GFRAL, GLYATL3, GNA12, GNB5, GNG12, GNPTG, GNRH1, GPD2, GPR137C, GPR15, GPR152, GPR45, GPR55, GPR68, GPR78, GPT, GPX1, GRIN2D, GSC2, GSTO2, GSX2, GTF2H1, H1-8, H2AC17, H2BC12, HAGHL, HAP1, HAT1, HAUS8, HDAC1, HDAC4, HERC2, HIC1, HIKESHI, HINFP, HIVEP3, HLA-DMB, HLX, HMGB4, HMGCL, HMGN3, HMHB1, HNRNPA1, HNRNPA2B1, HNRNPF, HNRNPUL1, HOXA7, HRH1, HSPBP1, HSPG2, HTT, HUS1, HUS1B, ICOS, IDO2, IFI35, IGFBP7, IL17D, IL37, INF2, INHBA, INTS1, INTS11, IQCN, IQSEC1, IRF2BPL, IRGC, IRX4, ITGA2B, ITGA7, ITGAL, ITGB6, ITPK1, ITPRIPL2, JAG2, JAKMIP2, JAKMIP3, JAML, JDP2, JMJD8, JTB, KANK2, KAT2A, KAT6A, KAZALD1, KCNE1, KCNG1, KCNH4, KCNN4, KCNQ3, KDM2B, KDM3A, KDM4A, KIF22, KIF26A, KIFC3, KLF13, KLF6, KLF7, KLHDC4, KLK9, KMT5A, KRT32, KSR1, LACTB, LAMP3, LDB2, LDLR, LGALS7B, LHFPL7, LIM2, LINGO3, LIPA, LMF1, LMX1A, LOXL3, LRIG1, LRP1, LRP5, LRRC32, LRRN1, LRRN3, LTBP3, LTBP4, LURAP1, MACROD1, MAD1L1, MAEA, MAG, MAL2, MAML2, MAN2C1, MAPK4, MAPK7, MBP, MCC, MCF2L, MDK, ME3, MEF2C, MFSD12, MGA, MGAT4A, MGRN1, MICALL2, MIDEAS, MKI67, MMP20, MNMIP1, MOB3A, MORN1, MPP4, MRPS24, MS4A15, MSI2, MTFP1, MTHFD2L, MTSS1, MTURN, MTUS2, MUC2, MUC21, MYADM, MYCBP2, MYH10, MYL3, MYLK3, MYO10, MYO18A, MYO1G, NAALAD2, NACA2, NAV2, NAXE, NCAPG, NCAPH, NCF4, NCK1, NCOR2, NDC1, NDRG3, NDUFAF4, NDUFS7, NECTIN2, NEU3, NFATC1, NFE2, NFE2L2, NFE2L3, NFIC, NKIRAS2, NOP58, NOS1AP, NOSTRIN, NOTCH1, NPAS3, NPM1, NR2F6, NRG3, NRROS, NSD2, NTAN1, NTM, NTN3, NTN4, NTPCR, NUDT9, OAS1, OR2B6, OR6B3, OR8B12, OSBPL7, OTOP1, OTOR, P4HTM, PACRG, PADI4, PAFAH1B1, PAICS, PAK2, PAK4, PAM, PAN3, PARD3, PARP3, PBX2, PCDH9, PCNX3, PCTP, PDCD10, PDE6B, PDHX, PDLIM1, PDRG1, PDZD2, PELI2, PER3, PEX10, PFKL, PGBD4, PHF11, PHOSPHO1, PICK1, PIERCE1, PIK3CD, PIK3R5, PIP4K2A, PIP5K1A, PIP5K1C, PIPOX, PITPNM1, PKP4, PLEC, PLEKHA6, PLIN5, PLK1, PMAIP1, PMCH, PMEPA1, PNLIP, PNPLA6, PNPLA7, POFUT1, POFUT4, POLK, POLRMT, POR, PPARGC1B, PPM1L, PPP1R15A, PPP1R18, PPP1R9B, PPP2CA, PPP2R5D, PPP3R1, PRB1, PRDM16, PRELID1, PRKAG1, PRKAR1B, PRKCZ, PRKD2, PRMT1, PRMT8, PROKR1, PRR14, PRR15, PRR29, PRR3, PRRX2, PRSS23, PRXL2B, PSD3, PSMB10, PSMB8, PTCH2, PTCRA, PTGDR, PTGDR2, PTK2, PTPN6, PTPRN2, PURA, PUSL1, PVALB, QTGAL, RAB18, RAB40C, RABIF, RACK1, RAD52, RALA, RALGDS, RAPGEF1, RARA, RARG, RASA3, RASSF5, RBBP4, RBP3, RBPMS, RBPMS2, RCBTB2, RCL1, RCOR1, RECQL5, RET, RFX2, RGPD1, RGS12, RGS14, RHBDF1, RHBDL3, RNASE4, RNASEK, RNF112, RNF115, RNF213, RNF220, RNF44, ROBO2, RPH3A, RPH3AL, RPL14, RPL23A, RPL3, RPL31, RPL32, RPL35, RPS12, RPS15A, RPS18, RPS5, RPS6, RPS6KA1, RPS6KA2, RPTOR, RRS1, RTN2, RTP1, RUBCN, SAFB, SART1, SAYSD1, SCAPER, SDHA, SEC11C, SEL1L3, SEMA3C, SEMA4A, SEMA7A, SENP5, SERINC2, SERINC5, SESN2, SETD1B, SGIP1, SH3BP4, SH3BP5L, SHF, SHROOM3, SIN3B, SIRT7, SKI, SLA2, SLAMF1, SLC12A7, SLC13A2, SLC16A12, SLC20A1, SLC22A15, SLC22A16, SLC24A2, SLC25A11, SLC25A20, SLC25A23, SLC26A11, SLC2A1, SLC33A2, SLC35G6, SLC35H1, SLC37A4, SLC39A14, SLC40A1, SLC43A3, SLC45A4, SLC49A4, SLC50A1, SLC66A3, SLC6A4, SLC7A14, SLCO1A2, SLCO2A1, SLFN11, SMAD6, SMAP2, SMARCA4, SMG6, SMIM3, SMOC2, SNAPC2, SNED1, SNRPB2, SNX29, SORBS1, SORBS2, SP1, SPATA9, SPATS1, SPIRE1, SPIRE2, SPN, SRGAP1, SRRM2, SRSF10, SRSF3, SSBP3, SSR1, STAT3, STAT4, STAU2, STEAP3, STK24, STXBP4, SUCLG2, SUPT3H, SYNGAP1, SYT2, SYTL1, TAF3, TAFA1, TAOK3, TBC1D10B, TBC1D16, TCEA2, TCF15, TCF7L2, TCP11, TCTN1, TECPR2, TFCP2L1, TFDP1, TFDP3, TGFA, TGFBR2, THBS1, THRA, THSD1, TIAM2, TIE1, TIGIT, TIMM10, TIPARP, TLCD1, TM4SF19, TMCC3, TMEM116, TMEM132C, TMEM233, TMEM51, TMEM68, TNF, TNIP2, TNKS2, TNNI1, TNRC18, TNXB, TOMM34, TOR1AIP1, TP53AIP1, TPST1, TRAF7, TRAP1, TRAPPC12, TRERF1, TRHDE, TRIM26, TRIM27, TRIM41, TRIM69, TRIO, TRIP6, TRPM4, TRPV1, TSC2, TSKU, TSLIG3B, TTBK2, TTPAL, TUBB, TUBB2A, TUBB6, TWF2, TXLNB, UBE2C, UBE2H, UBXN7, UNC5C, UNC80, UPF1, UPK3B, UPP1, URB2, USH2A, USP2, USP32, USP53, UTP25, UVRAG, UXS1, VARS1, VCP, VIM, VPS25, VPS26B, VPS52, VPS54, VWA3B, VWA7, VWF, WDR83, WHRN, WWC2, WWTR1, XKR6, XKR9, XRN2, XYLT1, YAP1, YBX1, ZBED2, ZBTB43, ZC3H12A, ZC3H12B, ZC3H12D, ZC3H3, ZER1, ZFP64, ZFPM2, ZFYVE21, ZIC5, ZMIZ1, ZMYND8, ZNF232, ZNF276, ZNF302, ZNF324B, ZNF365, ZNF382, ZNF385D, ZNF410, ZNF429, ZNF445, ZNF526, ZNF559, ZNF605, ZNF668, ZNF74, ZNF8, ZNF827, ZSCAN10, ZSCAN31

Column: 13148_2015_148_MOESM1_ESM.xlsx-5_Data_of_Figure_2-Gene
Genes (27): AHRR, AKT3, ANPEP, ARRB1, AVPR1B, CNTNAP2, CPOX, F2RL3, GFI1, GNG12, GPR15, HTT, IER3, ITPK1, KCNQ1, LRP5, MIDEAS, MYO1G, NFE2L2, NOS1AP, PRSS23, PTK2, RARA, SDHA, SEMA7A, SMIM3, TMEM51
